Gene lists read by software from the paper's tables and supplementary files (Rummagene). Names were converted to human gene symbols, whatever the organism studied; row order is not kept.

Genes (10): NIPAL4 ALOX12B TGM1 KRT2 ALOXE3 KRT1 KRT10 STS FLG ABCA12
Column: 2186-3326-73-0079.nxml--Gene_locus

Paper: PMC4831217
